Paper: PMC11183041
Gene lists read by software from the paper's tables and supplementary files (Rummagene). Names were converted to human gene symbols, whatever the organism studied; row order is not kept.

Column: 41419_2024_6699_MOESM3_ESM.xlsx-Sheet1-Supplementary_Data_2_Differential_expression_genes_among_DMSO_group_TC_group_and_TCC_group_in_C16_C18
Genes (58): RPS11 CHCHD7 TF CAPN12 NKTR AMBP COPB1 FNTA POLE DYNLL1 ZNF655 GNG10 HDHD3 ACSL1 SH3D19 RESF1 ARHGEF40 USP40 PABPN1 ATN1 FGB SAMD4B APOH PCNT FGA JTB ATOX1 MRPS12 PAPSS2 VPS8 KMT2A CYP4F3 RPS15A GATM MT-ATP8 SQSTM1 PRPF38B EID3 FGG RABGAP1L APOE RPL4 IPO7 H2AZ2 DUOX1 NME4 H2AC20 KAT6A C12orf57 YPEL3 VTN MZT2B TENT2 MBNL2 ALB PAM16 CEP350 TOMM7
